Source: Rummagene, which extracts columns of genes from supplementary tables. Genes are given as human symbols even where the study used another organism, and not in the table's order.

Genes (16): HDAC3, TNF, NLRP3, HDAC1, GAPDH, HDAC8, HDAC2, HDAC11, IL6, HDAC5, HDAC7, HDAC10, HDAC4, AHR, HDAC6, HDAC9
Column: 109_2024_Article_2506.nxml-Table_2-Gene

Paper: PMC11799038
